Paper: PMC3217937 (part 3 of 20)
Source: Rummagene, which extracts columns of genes from supplementary tables. Genes are given as human symbols even where the study used another organism, and not in the table's order.

Column: 1756-0500-4-471-S1.XLS-Gene_Set-PRC2_targets
Caption: We collected 24 hESC-associated gene sets which were classified into five groups (Table **1**)  Additional file 1Table S1. 24 hESC-associated gene sets  Click here for file
Genes (621): ABCC8 ABTB2 ADAMTS15 ADAMTS18 ADAP2 ADARB2 ADCY4 ADCY8 ADCYAP1 ADGRL3 ADRA1A ADRA2A ADRB1 ADRB3 ALOX15 ALX3 ALX4 ANKRD18A ANKRD18B ANKRD20A1 ANKRD27 ANXA2R AQP5 ARHGAP20 ARL9 ASCL1 ASCL2 ASTN1 ASTN2 ATF3 ATOH1 ATOH8 B4GALNT1 B4GALNT2 BARHL1 BARHL2 BARX1 BARX2 BATF3 BCL2 BHLHE22 BHLHE23 BHLHE41 BMP8A BNC1 BRINP2 BRINP3 BTG2 C2CD4A CA10 CACNA1B CACNA1D CACNA1E CACNA1G CALCA CAMK2N1 CASZ1 CBLN1 CBLN4 CBR3 CBX8 CD34 CD70 CD8A CDC50B CDH23 CDH7 CDK5R2 CDKN2C CDX2 CEMIP CFAP276 CFAP91 CGB7 CGB8 CH25H CHODL CHRD CHRDL2 CHST8 CIDEA CITED1 CLCN5 CLEC14A CLSTN2 CLTRN CMTM2 CNNM1 CNTFR COL24A1 COL25A1 COL27A1 COL2A1 COL4A5 COL4A6 COL9A2 COLEC12 COLGALT2 COMP CORO6 COXFA4L2 CRHR1 CRLF1 CRTAC1 CRYBA2 CSMD1 CSMD3 CTNND2 CXCL14 CXCL16 CYP24A1 CYP26A1 CYP26B1 CYP26C1 CYP27B1 DACH1 DACH2 DCC DCHS2 DCLK2 DDAH1 DGKG DGKI DHH DIO3 DKK1 DKK2 DLL4 DLX1 DLX2 DLX3 DLX4 DMRT1 DMRT2 DMRT3 DNAJC22 DOK6 DPF3 DPY19L2 DRD5 DSC3 DSCAML1 DUOX1 DUOX2 DUOXA1 DUOXA2 DUSP4 ECEL1 EFNA1 EFNA3 EGFL6 EGR3 EGR4 ELAPOR1 ELMOD1 EN1 EN2 EOMES EPAS1 EPB41L4A EPHA5 EPHB1 EPHB3 ERBB4 ERICH5 ESAM ESPN ESX1 EVA1C F2R FAM43B FAM81A FAM89A FBLN7 FBN2 FBP1 FBXL8 FBXO3 FEV FEZ1 FEZF2 FFAR4 FGF20 FGF3 FGF5 FGF9 FIGLA FLI1 FLRT2 FOXA2 FOXB1 FOXD2 FOXD3 FOXD4L1 FOXD4L3 FOXD4L4 FOXE1 FOXF1 FOXG1 FOXJ1 FOXL1 FOXL2 FRMD3 FRMPD4 FUT4 FZD10 FZD2 GABRA2 GABRA4 GAD2 GALNT18 GALR2 GATA2 GATA3 GATA4 GATA6 GBX2 GDF6 GDF7 GDNF GHR GHSR GIMAP5 GJB2 GNA14 GPC5 GPM6B GPR101 GPR12 GPR88 GRIA2 GRID1 GRIK1 GRIK3 GRIN3A GRM7 GSC GSC2 GSX1 GSX2 GUCY1A1 GUCY2D HAND2 HBA1 HBA2 HES2 HES7 HEY1 HHAT HHEX HHIP HLX HMX2 HMX3 HNF1B HOXB1 HOXB13 HOXB2 HOXB3 HOXB6 HOXB7 HOXB8 HOXC11 HOXC12 HOXC4 HOXC5 HOXC6 HOXC8 HOXD1 HOXD12 HOXD13 HOXD3 HOXD4 HOXD8 HOXD9 HPCAL4 HPSE2 HRK HS3ST3B1 HS6ST3 HSF4 HSPA6 HTR1A HTR2C HTR7 ICAM5 IGSF21 IKZF3 IL1RAPL2 IL7 ILDR2 INA INSM2 INSRR IRX3 IRX4 IRX5 ISL1 ISL2 ITGA4 ITPKA JUN KAZALD1 KCNA1 KCNA3 KCNAB1 KCNC2 KCNC4 KCND3 KCNH1 KCNH3 KCNK12 KCNK13 KCNK2 KCNK4 KCNMA1 KCNQ3 KCNV1 KIRREL3 KL KLF4 KY LAMP5 LAYN LBX1 LGALS3 LGR5 LHX2 LHX4 LHX5 LHX6 LHX8 LMX1B LONRF3 LPL LRATD1 LRCH2 LRFN5 LRP2 LRRC71 LRRTM1 LTBP2 LTK LYSMD2 MAB21L1 MAB21L2 MAFB MAL MAPK4 MAPT MCOLN3 MESP1 METRNL MGARP MKX MLLT3 MNX1 MSC MSX1 MT1A MT1B MT1H MT1M MYF6 MYO5B MYOD1 NAGS NAV2 NBPF11 NCAM1 NEFL NEFM NELL1 NEUROD1 NEUROD2 NEUROG1 NEUROG2 NEUROG3 NFIX NKX2-1 NKX2-2 NKX2-3 NKX2-8 NKX3-1 NKX3-2 NKX6-1 NKX6-2 NOL4 NPAS1 NPAS4 NPNT NPR3 NPTX1 NPY1R NR2F2 NR4A3 NRG1 NRG2 NT5C1A NTN1 NTNG2 NTRK1 NTRK2 OAF OCA2 OLFML2B OLIG2 ONECUT1 ONECUT2 OPRD1 OSR1 OTOP1 OTOP2 OTOP3 OTP OTX1 OTX2 OXCT2 PABPC1L2A PAPPA PARM1 PAX1 PAX2 PAX3 PAX6 PAX7 PAX8 PAX9 PCDH17 PCDH8 PDE4DIP PDGFRA PDX1 PDZD2 PENK PGM5 PGR PHOX2A PHOX2B PIGZ PIP5K1B PIR PITX1 PITX2 PITX3 PKNOX2 PKP1 PLEC PLXNA2 PMP22 PODN POLE POU3F1 POU3F4 POU4F1 POU4F2 POU4F3 PPM1E PRAC1 PRDM12 PRKCE PRKG1 PRLHR PROK2 PTF1A PTGDR PTGER2 PTGER3 PTGER4 PTGFR PTGR3 PTHLH PTPRT PTPRU PXMP2 PYY RAB6C RASGRF1 RASL10A RASSF5 RAX RBP4 REPS2 RGCC RGS10 RGS20 RGS9BP RIMBP3B RIMBP3C RIMKLA RIPK3 RNF128 ROBO3 RPRML RPS6KA6 RSPO1 RSPO2 RTL4 RTN4RL2 RYR3 SCD5 SCN4B SCNN1G SCTR SEMA6D SERTM1 SFRP1 SFRP5 SGPP2 SHC4 SHH SHISA6 SHOX SHOX2 SIDT1 SIM2 SIX1 SIX2 SIX3 SIX6 SLC10A4 SLC1A2 SLC1A4 SLC24A4 SLC26A4 SLC27A2 SLC30A2 SLC30A3 SLC30A4 SLC32A1 SLC35F3 SLC6A1 SLC6A3 SLC6A5 SLC9A2 SLC9A3 SLCO2A1 SLCO5A1 SLFN11 SLIT1 SLIT2 SLITRK1 SLITRK3 SORCS1 SORCS3 SOX14 SOX17 SOX7 SPAG6 SPOCK3 SPON1 SRD5A2 SSTR1 SSTR2 ST8SIA2 STK32B STMN2 STXBP6 SUSD4 SV2B SYT12 TAFA4 TAL1 TBR1 TBX1 TBX2 TBX21 TBX3 TBX5 TCEA3 TET2 TFAP2E THBD TLL1 TLX1 TLX2 TMEFF2 TMEM132E TMEM59L TMEM88 TMOD2 TP73 TPPP3 TRADD TRH TRIM36 TRIM67 TRIM9 TRPC5 TSLP TTYH1 UCN UCP1 UNC5C USH1G VASH1 VAX1 VAX2 VDR VSX1 VSX2 WNT1 WNT10A WNT10B WNT11 WNT16 WNT2 WNT3A WNT6 WNT7A WRAP73 WT1 ZBTB16 ZEB2 ZFHX3 ZFYVE28 ZIC1 ZIC4 ZMYND15 ZNF436 ZNF503

Column: 1756-0500-4-471-S1.XLS-Gene_Set-Myc_targets1
Caption: We collected 24 hESC-associated gene sets which were classified into five groups (Table **1**)  Additional file 1Table S1. 24 hESC-associated gene sets  Click here for file
Genes (223): ACADM ACE ACO2 ACOX1 ACTB ACTG1 AKAP1 AKR1A1 ALDH2 AMD1 AMPD2 AMPD3 AP4M1 APC APEX1 APP ARF1 ARF4 ARSB ASCL2 ATF4 ATF7 AVP BAX BBC3 BCL2 BCL2L12 BCL3 BLK BMP4 BRCA2 BSG CASP8 CBS CCKBR CCNB1 CCND1 CCND2 CD2 CD63 CD79B CDK10 CDK4 CEACAM5 CEBPA CFDP1 CHRNB1 CLCN6 CLNS1A CSTB CTSF DBI DCK DKC1 DRC4 E2F1 EBP EEF1A2 EGR3 EIF4A1 EIF4E EIF5A2 ELK1 ENO1 ETS2 FAH FASN FGFR4 FOSL1 FOXM1 FPGS FXN GALNS GALT GAPDH GLA GOLGA7 GPR4 GSK3B GSTP1 H2AZ1 H4C15 H4C16 H4C5 HBA2 HBB HBE1 HDAC3 HERPUD1 HES1 HIF1A HMBS HMGN2 HNRNPA1 HNRNPA2B1 HNRNPDL HSD11B2 HSP90AA1 HSP90AB1 HSPA8 HSPD1 ICAM1 ID3 IFRD2 IL11RA IMPA2 INSR IRF2 IRF3 ISG20 ITGB1 JUN JUNB KLF1 LBR LMNA LMNB2 MAGEA3 MAGEA6 MAN2A2 MCM4 MCM7 MDM2 MELTF MET MGST1 MNX1 MPO MSN MST1 MTHFR MUC1 MYCL NBN NEFM NHERF2 NIT1 NME1 NOTCH4 NR1D1 NSUN2 NTHL1 NTN3 NUCLEOLIN OCA2 PABPC1 PAICS PARP1 PDCD1 PDHA1 PER1 PEX3 PHB1 PIM2 PLA2G4A PLK1 POLB POLD2 POLR3D PPID PPP1R7 PRTN3 PSEN2 PSMA3 PSMB1 PTEN PTGER2 PTMA QDPR RARB RBM3 RCC1 RGS2 RHOG RIDA RPL10 RPL13A RPL19 RPL22 RPL23A RPL27A RPL36A RPS15 RPS19 RPS6 RXRB SERPINE1 SIGMAR1 SIRT1 SLBP SLC19A1 SLC2A4 SLC4A2 SMAD7 SQSTM1 SRD5A1 SRM STAT6 STMN1 SURF6 SYNGR2 TCF12 TCIRG1 TERT TFRC TGFB1 TGFB3 TIMM17B TNFRSF8 TOMM20 TOP1 TPM2 TSC2 TXN UBA52 UCP3 UROD VAMP2 VHL WEE1 WT1 ZFP36L2 ZNF146

Column: 1756-0500-4-471-S1.XLS-Gene_Set-Myc_targets2
Caption: We collected 24 hESC-associated gene sets which were classified into five groups (Table **1**)  Additional file 1Table S1. 24 hESC-associated gene sets  Click here for file
Genes (748): ABCB10 ABCB6 ABCC4 ABCE1 ABI3 ABT1 ACAD8 ACOX3 ACSS2 ACTR3 ADAM22 AGPS AHCYL1 AIFM1 AIMP2 AKAP10 AKAP9 AKR7A2 ALDH18A1 ALKBH1 ALOXE3 AMD1 AMMECR1 ANAPC10 AP4B1 AP4E1 AP4M1 AP4S1 APBA3 APPL1 ARFIP2 ARFRP1 ARHGEF16 ARHGEF7 ARID4A ARL1 ARL6IP5 ARPC4 ARPP19 ARRB2 ASAH1 ASB1 ASH2L ATF4 ATF6 ATG12 ATM ATP5F1B ATP5F1C ATP5F1E ATP5MC2 ATP6V1D ATXN10 AZIN1 BARD1 BAZ1B BCKDHA BCKDHB BIRC6 BLK BLZF1 BTBD1 BTN2A1 BUD23 CACNB1 CACNG3 CACYBP CAD CALM2 CALR CAPZA1 CBX5 CCDC6 CCT7 CCT8 CD164 CD2AP CD79B CDC16 CDC25B CDC6 CDK16 CDK6 CDKL3 CDKN1B CEBPZ CEP83 CEPT1 CH25H CHD1L CIAO1 CIB1 CISH CKS2 CLCN2 CLCN3 CLCN6 CLN3 CNDP2 CNOT2 CNOT4 CNOT9 CNTN2 COG5 COIL COPS2 COPS3 CORO1C COX15 COX7A2L COX7C CPSF1 CR2 CRADD CREB1 CREBL2 CSDE1 CSF2RB CSTF3 CTSC CUL5 CUTA CXXC1 CYB561D2 CYBA CYTH2 CYTIP DAP3 DAXX DBI DBP DCAF8 DCTN3 DCTN4 DDB1 DDX1 DDX10 DDX17 DDX3X DDX41 DDX5 DEF6 DEGS1 DGCR6 DIABLO DMAC2L DMAP1 DMTF1 DNAI1 DNAJA2 DPAGT1 DPF1 DPM1 DPM2 DPYSL3 DRG1 DYNC1LI1 EEA1 EEF1E1 EFTUD2 EIF2S1 EIF2S3 EIF3I EIF3K EIF4E2 EIF4H ELL ELOA ELOVL1 ENO2 ENTPD7 EPC1 EPM2A ERCC6 ERLIN1 ERO1A ETF1 ETFA EXO1 FABP5 FADS3 FANCF FBXO5 FKBP11 FKBP2 FLOT2 FRY FTH1 FTSJ1 FXR2 FZD5 GABARAP GABPA GAK GALC GATB GCFC2 GCLC GDAP1 GDE1 GGH GINS1 GINS2 GLRA3 GLT8D1 GMDS GMIP GNA12 GNB1L GNL1 GNPAT GNS GOLGA5 GPR132 GPSM3 GRK4 GSTO1 GTF3C4 GTF3C5 H2AC11 H2AC13 H2AC14 H2AC15 H2AC17 H2AC18 H2AC6 H2AX H2AZ1 H2BC11 H2BC12L H2BC14 H2BC15 H2BC21 H2BC9 H4C13 H4C2 H4C9 H6PD HADHB HARS1 HAX1 HCFC2 HDAC6 HEBP1 HERC1 HLA-A HLA-F HMG20A HMMR HNRNPA1 HNRNPL HNRNPUL1 HOOK2 HS3ST2 HSD17B7 HSF2BP HSP90B1 HSPA14 HSPA2 HSPA9 HSPE1 HTRA2 IDH3B IER2 IER5 IFI30 IFNAR1 IFNGR1 IGBP1 IL17C ILK ING1 IPO5 IRF3 ITGB3BP IVNS1ABP JARID2 JRKL KCNH4 KDM5A KDM5C KEAP1 KHK KHSRP KIF11 KIF15 KIF20A KPNA3 LAGE3 LAMP1 LAMTOR5 LANCL1 LATS1 LDHA LIPT1 LNPEP LSM1 LSP1 LSR LTA4H LY86 LZTFL1 LZTR1 M6PR MACROH2A1 MAD2L1 MADD MAEA MAFF MAGEF1 MAGOH MAML1 MAN2A1 MAP2K5 MAP2K7 MAP3K20 MAP3K5 MAP4K5 MAPK7 MAPRE1 MAPRE2 MAT2A MAT2B MBD4 MBNL1 MCCC2 MCM3 MCM5 MDH1 MED17 MED20 METTL1 METTL13 MFAP1 MFNG MGAT2 MKLN1 MKNK1 MKRN1 MLX MMP15 MMP8 MOCS2 MOCS3 MPC1 MPHOSPH6 MRPL40 MRTO4 MSH2 MST1R MT2A MT3 MTF1 MTF2 MTHFD1 MTOR MYBBP1A MYCBP NACA NAGA NAGPA NBR1 NCAPG NCBP1 NCBP2 NDUFA1 NDUFA2 NDUFA6 NDUFB1 NDUFB2 NDUFB3 NDUFB4 NDUFB5 NDUFB6 NDUFS1 NDUFS6 NDUFV1 NFAT5 NFKBIB NFS1 NGB NME1 NOL7 NPRL2 NR1D1 NR6A1 NUBP1 NUBP2 NUCLEOLIN NUDT6 NUFIP1 NUP153 NUP54 NUP62 NUP88 NXT1 OAZ1 OCIAD1 OGA P3H1 PA2G4 PARG PCF11 PCM1 PCMT1 PCNA PCNP PCYT1A PDCD10 PDE4C PDE6D PDK1 PDK2 PDK3 PER1 PEX11B PEX16 PEX3 PEX6 PFKFB4 PFN1 PHB2 PIAS1 PIAS3 PIGF PIGP PKM PKN2 PLA2G15 PLA2G4B PLA2G6 PLOD3 PMM2 PMPCB PMS1 PMVK PNO1 POLD4 POLE3 POLH POLR1B POLR1C POLR1D POLR1H POLR3A POLR3G POLR3K POMT2 POU2F1 PPA1 PPIA PPME1 PPP1CB PPP1R12A PPP1R7 PPP2CA PPP2R1B PPP3CA PPP6C PPT2 PRDX5 PREP PRKAB1 PRKAB2 PRKAG1 PRKCSH PRKDC PRKRA PRMT5 PRPS2 PRPSAP1 PRR3 PSMA1 PSMA5 PSMB1 PSMB5 PSMB7 PSMC4 PSMC5 PSMD10 PSMD14 PSMD3 PSMD5 PSMD7 PSMD8 PSME3 PSMG1 PTDSS1 PTGES3 PTOV1 PTP4A1 PTPA PTPN1 PTPN6 PTPRF PUDP PWP1 PYCR1 PYCR2 RAB11A RAB1A RAB3A RAB3GAP2 RAB5IF RAB8A RABGEF1 RAC2 RAD50 RAD51AP1 RAD54L RAD9A RANBP3 RAP2B RAPGEF6 RASA1 RASSF1 RBBP8 RBL1 RBM15B RBM39 RBM4 RCL1 RECQL RECQL5 RFX5 RGL2 RGS16 RHEB RIDA RIGI RIPK2 RIPPLY3 RLN1 RNASET2 RNF141 RNF4 RNF7 RNFT1 RNPS1 RPL13 RPL15 RPL18 RPL19 RPL27 RPL27A RPL31 RPL32 RPL35 RPL37 RPL5 RPL8 RPL9 RPLP1 RPS13 RPS17 RPS19 RPS20 RPS21 RPS25 RPS26 RPS27A RPS27L RPS29 RPS5 RPS6 RPS6KA2 RPS6KA5 RPS6KB1 RRAGA RRAS RRP9 RSL24D1 RXRB RXYLT1 SAE1 SAP18 SAP30 SAV1 SCAMP3 SCAND1 SCD SCLY SCML2 SCO1 SDF2 SDF2L1 SEC61B SEC62 SERF1B SERP1 SERTAD1 SGPL1 SH2D3C SHPK SIGMAR1 SLC12A2 SLC1A4 SLC22A3 SLC22A4 SLC25A11 SLC25A40 SLC26A4 SLC2A4 SLC31A1 SLC39A6 SLC39A7 SLC39A8 SLC43A1 SLC5A6 SLC7A1 SMAD3 SMC1A SNAPC1 SNAPC3 SNRPA SNRPD3 SNX15 SNX3 SNX5 SOD1 SOX12 SP4 SPAG5 SPAG6 SPIB SPTLC2 SQSTM1 SRD5A1 SREBF2 SRI SRP54 SRP68 SRPRA SRSF11 SRSF2 SRSF5 SRSF7 SSB ST6GALNAC4 STOM STUB1 STX10 STX16 STX7 STYXL1 SUCLG1 SUGT1 SUPT16H SUPT5H SYK SYPL1 TAGLN2 TCF12 TESK2 TGIF2 THAP12 THRAP3 TIMM17A TIMM22 TIMM44 TIMM8B TIMM9 TLE3 TLL2 TMED10 TMEM187 TMF1 TMOD2 TMPO TMSB4X TNFAIP1 TNFRSF21 TOPBP1 TP53 TPP2 TPR TPT1 TRAP1 TRAPPC3 TRIB1 TRIM24 TRIM25 TRIM33 TRIM44 TRIP13 TRMT13 TRMT6 TSC2 TSEN34 TSPY1 TTC33 TTC4 TUBA1B TUBG1 TULP3 TYK2 U2AF1 UBE2D3 UBE2G2 UBE2K UBL3 UBQLN1 UBXN8 UCHL1 ULBP1 UQCRC2 USO1 USP1 USP11 USP4 USPL1 UXT VAMP1 VAPA VASP VCP VDAC2 VGF VPS29 VPS52 WDR4 WDR46 XK XRCC6 YBX3 YIF1A YWHAH YY1 ZDHHC3 ZFPL1 ZKSCAN5 ZKSCAN8 ZMPSTE24 ZNF12 ZNF134 ZNF136 ZNF142 ZNF174 ZNF225 ZNF274 ZNF286A ZNF35 ZNF410 ZNF593 ZNF7 ZNF85 ZNG1A ZPR1

Column: 1756-0500-4-471-S1.XLS-Gene_Set-P53_targets
Caption: We collected 24 hESC-associated gene sets which were classified into five groups (Table **1**)  Additional file 1Table S1. 24 hESC-associated gene sets  Click here for file
Genes (35): BTG2 CCNG1 CDKN1A CGNL1 CLCA2 CPA4 DEF6 EXTL1 FLRT3 FMO5 GABRA4 GATM GJB2 GSTA2 HSD3B2 IDO1 INPP5D KCNB1 KRT14 LEP MDM2 MYB MYH11 PLK4 PLXDC1 RAB39B SFRP1 SLC6A15 SPARCL1 THSD4 TP53 TRIM63 TULP1 VEGFD ZMAT3

Column: 1756-0500-4-471-S2.XLS-Transcription_Factor_Signature-ARID1B
Caption: TFs involved in regulation of hESC self-renewal and differentiation including three core TFs OCT4, SOX**2**  Additional file 2Table S2. 189 hESC-associated transcription factors  Click here for file
Genes (170): ARID5B BHLHE40 BTF3 CCDC6 CDX2 CEBPZ CNOT3 COMMD3 CTCF CUX1 DBP DEK DLX1 E2F1 E2F2 E2F3 E2F4 EBF1 EBF2 EBF3 EBF4 EOMES ERH ETS1 ETS2 ETV1 ETV4 FOXA1 FOXD3 FOXO1 FUBP1 G3BP2 GATA1 GATA2 GATA3 GATA4 GATA5 GATA6 GSC HAND1 HESX1 HHEX HLX HMG20A HMGA1 HMGB3 HNF1A HOPX HOXA9 HOXB1 IFI16 ILF3 IRX1 IRX2 IRX3 IRX4 IRX5 IRX6 JARID2 JUN KAT6A KAT7 KLF1 KLF2 KLF5 LBX1 LEFTY1 LHX5 LIN28A MAF MAZ MED12 MEIS1 MEIS2 MLLT10 MRS2 MSC MTA3 MTF2 MYB MYBL1 MYBL2 MYC MYCN MYF5 NACC1 NANOG NEUROD1 NFE2L1 NFE2L3 NFKB1 NFKB2 NFYB NKX2-5 NPM1 NR2F1 OLIG1 OLIG2 OLIG3 ONECUT1 PAX2 PAX3 PAX5 PAX6 PAX8 POLR3G POU2F1 POU2F2 POU3F2 POU5F1 PRDM14 PSIP1 REST RFX1 SALL1 SALL2 SALL4 SKIL SMAD1 SMAD2 SMAD3 SMAD4 SNAI1 SOX2 SP3 SP5 SP8 SPZ1 SREBF1 SREBF2 SRF SRY STAT1 STAT2 STAT3 STAT4 TAF12 TAL1 TBL1XR1 TBX3 TBX5 TCF3 TCF4 TEAD4 TELO2 TERT TFAM TFAP2A TGIF1 TGIF2 THAP11 TLE3 TLX2 TP53 TRIM28 TSC22D1 TTF1 UTF1 VDR WDHD1 WT1 ZBTB14 ZEB1 ZEB2 ZFHX3 ZFP36L1 ZFP42 ZIC1 ZIC2 ZIC3

Column: 1756-0500-4-471.nxml--TF
Caption: identified 73 groups of targets of TFs significant at 0.05 threshold level. Among the 1**8**  Forty-two hESC-associated TFs frequently identified in tumorsMYCMYBSP1TP53E2F4TFAP2AE2F1JUNSMAD1TAL1NFKB1STAT3MYBL2ETS1ETS2POU2F1POU2F2STAT1WT1ETV4HOXA9SMAD3E2F2SP3LEF1NFKB2POU5F1PAX6STAT4SMAD4GLI1PAX3PAX2MYBL1PAX5SMAD2GLI2PAX8STAT2GLI3POU3F2E2F3
Genes (42): E2F1 E2F2 E2F3 E2F4 ETS1 ETS2 ETV4 GLI1 GLI2 GLI3 HOXA9 JUN LEF1 MYB MYBL1 MYBL2 MYC NFKB1 NFKB2 PAX2 PAX3 PAX5 PAX6 PAX8 POU2F1 POU2F2 POU3F2 POU5F1 SMAD1 SMAD2 SMAD3 SMAD4 SP1 SP3 STAT1 STAT2 STAT3 STAT4 TAL1 TFAP2A TP53 WT1

Column: 1756-0500-4-471-S5.XLS-sourceBatch660110-Bladder_tumor_stage_Dyrskjot_L_et_al
Caption: In the total of 7**5**  Additional file 5Table S4. 72 differentially expressed gene sets  Click here for file
Genes (2041): AADAC AAMP AANAT ABAT ABCA3 ABCB1 ABCB5 ABCC1 ABCD1 ABCD3 ABCE1 ABCG1 ABI2 ABO ABRAXAS2 ACAA1 ACADM ACADSB ACAT1 ACHE ACO1 ACO2 ACOX1 ACSL1 ACTA2 ACTB ACTG1 ACTL8 ACTN1 ACVR1B ACVR2A ACY1 ACYP2 ADA ADAM10 ADAM8 ADAM9 ADD1 ADD2 ADH5 ADH6 ADIRF ADK ADRB2 ADRM1 ADSS2 AEBP1 AFF1 AGA AGER AGFG1 AGL AGT AGXT AHDC1 AHR AIF1 AIMP1 AIMP2 AIP AK1 AKAP1 AKAP6 AKAP9 AKR1C1 AKR1C3 ALAS1 ALB ALDH18A1 ALDH4A1 ALDOA ALOX5 ALOX5AP ALPL ALPP ALX1 AMD1 AMELY ANK3 ANKRD46 ANKRD7 ANKS1A ANP32A ANXA2 ANXA4 ANXA5 ANXA6 ANXA7 AOC2 AP1B1 AP2B1 AP2S1 AP3B1 AP3D1 AP3S1 APBA1 APC APEX1 APLP1 APLP2 APOBEC3B APOC1 APOC2 APOE APOH APP AQP2 AQP5 AQP7 AR AREL1 ARF1 ARF3 ARF4 ARF5 ARF6 ARFIP1 ARFRP1 ARHGAP1 ARHGAP11A ARHGAP19 ARHGAP4 ARHGAP45 ARHGAP5 ARHGDIB ARHGEF1 ARHGEF12 ARHGEF16 ARHGEF6 ARID3A ARID4A ARID5A ARL1 ARPC1B ARPC4 ARR3 ARSD ARVCF ASAH1 ASMT ASPA ASS1 ATF1 ATF3 ATOX1 ATP12A ATP13A3 ATP1A3 ATP1B1 ATP2A1 ATP2A2 ATP2B3 ATP4B ATP5F1A ATP5MC1 ATP5PB ATP5PF ATP5PO ATP6AP1 ATP6V1A ATP6V1B2 ATP6V1C1 ATP7A ATRX ATXN10 AVPR1B AXIN1 B2M BABAM2 BAD BAG1 BAG6 BAK1 BAMBI BAP1 BATF BCAM BCAP31 BCAT1 BCAT2 BCKDHB BCL2 BCL2A1 BCL2L2 BCL3 BCL6 BCLAF1 BCR BDKRB2 BDNF BET1 BGN BHMT BICRAL BIN1 BIRC2 BIRC3 BLVRA BLVRB BLZF1 BMERB1 BMI1 BMP1 BMPR1A BMPR2 BNIP2 BPGM BRAF BTG1 BTG2 BTN2A1 BTN3A1 BTN3A2 C11orf58 C1D C1QB C1QBP C1R C1S C3 C4BPA C6 C9 CA2 CACNA1B CACNA2D1 CACNB3 CALB1 CALCB CALCOCO2 CALCR CALM2 CALML3 CAMK2G CAMLG CAPN1 CAPNS1 CAPRIN1 CAPZA1 CAPZA2 CARS1 CARTPT CASP2 CASP3 CASP4 CASP6 CASP7 CASP8 CASR CAST CAT CAV2 CBFB CBLB CBR1 CBX1 CCDC6 CCL11 CCL2 CCL22 CCL4 CCN1 CCN2 CCNC CCND1 CCND2 CCNG1 CCNG2 CCNH CCR1 CCR3 CCR5 CCR9 CCSER2 CCT4 CCT5 CCT6A CD14 CD164 CD19 CD1A CD36 CD37 CD3E CD4 CD46 CD48 CD52 CD53 CD55 CD58 CD59 CD63 CD7 CD74 CD81 CD83 CD8B CD9 CD99 CDC123 CDC16 CDC20 CDC25B CDC27 CDH1 CDH15 CDH17 CDH4 CDH8 CDK5 CDK7 CDK8 CDKL5 CDKN2A CDKN2B CDKN3 CDR2 CDS1 CEACAM1 CEACAM4 CEBPA CEBPD CEBPG CFDP1 CFHR4 CFL1 CFTR CGRRF1 CHD4 CHERP CHKB CHMP1A CHN1 CHRM1 CHRM4 CHRM5 CHRNA4 CHRNB2 CHRND CIB1 CIRBP CITED2 CLCN1 CLCN3 CLCN4 CLCNKB CLDN5 CLIC1 CLINT1 CLIP1 CLNS1A CLP1 CMKLR2 CNBP CNGB1 CNN3 CNP CNTN2 COIL COL10A1 COL11A2 COL14A1 COL16A1 COL19A1 COL1A1 COL1A2 COL4A2 COL4A5 COL5A2 COL6A1 COL6A2 COL6A3 COMT COPS2 COPS5 COPS8 CORO2A COX11 COX17 COX5A COX6B1 COX6C COX7B COX7C COX8A CPD CPOX CPSF6 CPT2 CRADD CREB1 CREB3 CREBBP CRIP1 CRISP1 CRK CRYBA1 CRYBA4 CRYGC CRYGD CRYZ CSDC2 CSF1 CSF1R CSF3 CSK CSN1S1 CSN2 CSNK1A1 CSNK1E CSNK2A1 CSRP3 CST3 CSTB CTBS CTCF CTF1 CTNNA1 CTNND2 CTR9 CTRC CTRL CTSA CTSC CTSD CTSE CTSG CTSH CTSL CTSO CTSS CTTN CUL3 CUL4A CUL7 CUX1 CXADR CXCL1 CXCL2 CXCL3 CXCL5 CXCL8 CXCR3 CXCR4 CYB561 CYB5A CYC1 CYCS CYFIP1 CYP11A1 CYP19A1 CYP1A1 CYP1A2 CYP24A1 CYP2A13 CYP2A6 CYP2C19 CYP2C9 CYP2D6 CYP2E1 CYP2J2 CYP3A7 CYP4B1 CYP7A1 CYTH1 DAP DAP3 DAPK1 DARS1 DAZL DBI DBT DCBLD2 DCC DCK DCTD DCTN1 DCTN2 DCTN6 DDOST DDR1 DDX18 DDX21 DDX3X DDX5 DECR1 DEFA6 DEFB4A DEK DELE1 DFFA DGCR2 DGKA DGKE DHRS2 DHX8 DIS3 DLAT DLD DLG1 DLST DLX4 DMD DMPK DMWD DNA2 DNAJC7 DNASE1L1 DNM1 DOC2A DPYSL2 DRAP1 DRD1 DRD2 DRG2 DSC2 DUSP1 DUSP6 DUT DYNC2H1 DYNLT3 DYRK1A DYRK2 E2F1 E2F5 EBI3 ECHS1 EDEM1 EDNRA EED EEF1A1 EEF1B2 EEF1G EEF2 EFNA3 EFNB3 EFR3A EFTUD2 EGFR EGR1 EHHADH EIF2B1 EIF2S3 EIF3A EIF3E EIF3F EIF3I EIF4A1 EIF4B EIF4E EIF4H EIF5 ELANE ELAVL1 ELAVL2 ELF1 ELF2 ELF3 ELF4 ELK3 ELN EMC2 EMP2 EMP3 EN2 ENO1 ENOX2 EP300 EPB42 EPHA1 EPHA7 EPHB4 EPS15 EPS8 ERBB2 ERBB3 ERCC1 ERH ESD ESR2 ETF1 ETFA ETFDH ETS2 ETV1 ETV2 ETV3 ETV4 EVPL EXOC5 EXOSC9 EXTL2 EZH1 EZR F13B F2 F3 FABP3 FABP4 FABP5 FABP6 FADD FAH FAM120A FAM193A FAM216A FAM3C FAM50A FAM53B FANCC FAS FASLG FASN FASTK FAT1 FBN1 FBN2 FBP1 FBXO21 FCAR FCER1G FCGR1A FCGR2A FCGR2B FCGR3B FCN2 FDFT1 FECH FES FEV FEZ1 FEZ2 FGF9 FGFR3 FGG FHL2 FIG4 FKBP4 FLNA FLOT2 FMR1 FN1 FNTA FOS FOSB FOSL2 FOXA1 FOXC2 FOXD1 FOXO1 FOXO4 FRG1 FRY FTH1 FTL FTO FUBP3 FUCA1 FURIN FUS FUT2 FUT3 FUT4 FXYD3 FYB1 FZD9 G0S2 G3BP1 GABPB1 GABRA1 GABRA3 GABRG2 GAD2 GAGE1 GALE GALNT1 GALT GAPDH GART GATA2 GATA3 GATA4 GATAD1 GATD3 GATM GBE1 GBF1 GBP2 GCGR GCK GCLC GCM1 GCN1 GCNT2 GCSH GDF15 GEM GFAP GFER GFI1 GFPT1 GFRA2 GFUS GGCX GH2 GHRHR GIPR GJA5 GLA GLG1 GLI2 GLI3 GLP1R GLRB GLUD1 GLUL GMFB GMPR GNA13 GNA15 GNAI1 GNAI2 GNAO1 GNAQ GNAS GNAT1 GNAZ GNB3 GNG4 GNGT1 GNPDA1 GNS GOT1 GOT2 GP1BA GP2 GPC1 GPD1L GPD2 GPLD1 GPR176 GPR31 GPR6 GPR68 GPS1 GPSM3 GPX1 GPX2 GPX4 GRB2 GRIA3 GRIA4 GRIK2 GRIK3 GRIN2C GRM3 GRM4 GRM5 GRM8 GRP GRSF1 GSPT1 GSS GSTP1 GSTT1 GSTZ1 GTF2A2 GTF2B GTF2E1 GTF2H1 GUCA1A GUCA2A GUCY1A2 GUCY2F GYPE H2BC15 H3-3B H4C5 H4C9 HAAO HACL2 HADH HADHA HADHB HARS1 HARS2 HAS2 HCCS HCK HDAC2 HERC1 HES1 HIBCH HIF1A HK1 HK3 HLA-A HLA-DOA HLA-DPB1 HLA-DQB1 HLA-DQB2 HLA-DRA HLA-DRB1 HLA-E HLA-G HLF HMGA1 HMGA2 HMGCS2 HMGN4 HMGXB3 HMOX1 HNF4A HNMT HNRNPA1 HNRNPA2B1 HNRNPC HNRNPD HNRNPF HNRNPH2 HNRNPK HOXA1 HOXB7 HOXC5 HP HPCA HPGD HPRT1 HRG HSD17B2 HSD17B3 HSD17B4 HSD3B1 HSP90AA1 HSP90AB1 HSPA4 HSPA5 HSPA6 HSPA9 HSPB1 HSPE1 HSPH1 HTN1 HTN3 HTR1B HTR1E HTR2C HTT ICAM1 ICAM2 ICAM5 ID1 ID3 ID4 IDH1 IDH3A IDH3G IDS IER2 IER3 IFI30 IFITM1 IFITM2 IFNA2 IFNA6 IFNAR1 IFNAR2 IFNG IFNGR1 IGBP1 IGF2BP3 IGHMBP2 IGLL1 IKZF1 IL13 IL13RA2 IL15 IL16 IL17A IL18 IL1B IL1R2 IL2 IL2RG IL32 IL5RA IL6 IL7 ILK IMMT IMPA1 INA INHBA INPP1 INPP4B INPP5A INPP5E INPP5K INS INSM1 IPO5 IQCB1 IQGAP1 IRAG2 IRAK1 IRF1 IRF2 IRF4 IRS1 IRX4 ISCU ISG20 ITGA2B ITGA6 ITGA7 ITGAE ITGAV ITGAX ITGB1 ITGB1BP1 ITGB2 ITGB3 ITGB6 ITGB8 ITIH4 ITPR1 ITPRID2 ITSN2 IVD IVL JAG1 JAK1 JOSD1 JUND JUP KANK1 KCNA4 KCNA5 KCNJ1 KCNJ15 KCNJ2 KCNJ4 KDM4A KDSR KEAP1 KHDRBS1 KHSRP KIAA0040 KIF2C KIF5B KISS1 KIT KLF10 KLF3 KLF5 KPNA1 KPNA3 KPNA4 KPNA5 KPNB1 KRIT1 KRT18 KRT19 KRT20 KRT32 KRT33B KRT7 KRT8 KSR1 KTN1 KYAT1 L1CAM LAGE3 LAMB1 LAMB2 LAMC2 LAMP2 LAPTM5 LARP4B LARS2 LCAT LCP2 LDHA LDHB LEPR LEPROT LGALS1 LHFPL2 LIF LILRB4 LIMK1 LIMK2 LIMS1 LIPA LLGL1 LMAN1 LMF2 LMO1 LMO2 LMO4 LOX LPCAT3 LPGAT1 LPP LRBA LRPAP1 LRRC14 LRRC23 LRRC41 LTK LUZP2 LY9 LYN LYST LYZ MAD2L1BP MAMLD1 MAN1A1 MAN2A1 MAN2B1 MAOA MAP1A MAP2 MAP2K1 MAP2K2 MAP2K4 MAP3K10 MAP3K5 MAP4 MAP4K5 MAP7 MAPK1 MAPK10 MAPK14 MAPK1IP1L MAPK9 MAPKAPK3 MAPRE1 MARCKS MARF1 MAS1 MAT2A MATK MATR3 MBL2 MBOAT7 MBTPS1 MCAM MCFD2 MCL1 MCM2 MCM5 MCM6 MCM7 MDM2 ME2 MECP2 MEF2A MEF2C MEIS1 MEOX1 MERTK METAP1 MFAP3 MFGE8 MGAT1 MGAT2 MGLL MGMT MGP MGST1 MGST2 MIA3 MICB MIEF1 MIF MKRN3 MLC1 MLEC MLH1 MLLT10 MLN MMD MMP11 MMP12 MMP13 MMP16 MMP19 MMP7 MMP8 MMP9 MMUT MNDA MNT MNX1 MOB1A MOBP MORF4L2 MPP1 MPP2 MPPED2 MPST MPZ MRPL19 MRPL3 MRPL58 MRPS27 MRPS31 MSH3 MSMO1 MSN MSX2 MT1A MT1X MT2A MTFR1 MTHFS MTIF2 MTM1 MTMR1 MTMR2 MTMR3 MTMR6 MTREX MUC2 MVD MVK MXI1 MYBL2 MYCL MYCN MYD88 MYH7 MYL11 MYL12A MYL2 MYL3 MYL6 MYLK MYO1F MYO7A N4BP2L1 NAB2 NACA NAE1 NAGA NALF1 NAMPT NAP1L1 NAPG NARS1 NBR1 NCAM1 NCAPD3 NCAPH2 NCBP2 NCF2 NCOA4 NCSTN NDP NDUFA5 NDUFB7 NDUFS1 NEK4 NEK9 NELFE NET1 NEUROG1 NFATC1 NFATC4 NFE2L2 NFIL3 NFKB1 NFKB2 NFKBIA NFKBIB NFKBIE NFYA NFYB NFYC NGF NGFR NHERF2 NHLH2 NINJ1 NIPA2 NKRF NKX2-1 NMB NMI NOLC1 NOS2 NOS3 NPEPPS NPPB NQO1 NR2F6 NR4A1 NR4A2 NR4A3 NRF1 NRIP1 NSDHL NSMAF NT5C2 NTF3 NTN3 NTRK2 NUBP1 NUCLEOLIN NUDT1 NUP153 NUP160 NUP188 NUP62 NUP98 OAS1 OAZ1 OCA2 OCLN OCRL OGDH OLR1 OMP ORC2 ORC3 OSBP OSTF1 OVOL3 OXA1L P2RX3 P4HA1 P4HB PABPC1 PABPC4 PAK2 PAM PAPOLA PARP4 PBX3 PCBD1 PCBP1 PCCA PCDH1 PCDHGB7 PCK1 PCNA PCOLCE PCSK1 PCYT2 PDAP1 PDC PDCD11 PDCD4 PDE4A PDE4B PDE7A PDGFRB PDHA2 PDHB PDHX PDIA3 PDK3 PDK4 PDLIM1 PDXDC1 PDYN PECAM1 PEPD PEX19 PEX2 PEX7 PFKFB1 PFKFB4 PFN1 PFN2 PGAM1 PGF PGGT1B PGK1 PGM1 PGRMC1 PHB2 PHKB PHKG1 PHOX2B PI3 PICALM PIGA PIGC PIGF PIGH PIK3C3 PIK3CA PIK3IP1 PIK3R1 PIK3R4 PIP4K2A PIR PITPNA PITPNB PKIA PKMYT1 PKN1 PKNOX1 PKP1 PKP4 PLA2G7 PLA2R1 PLAU PLAUR PLCB3 PLCD1 PLCG1 PLEC PLEK PLK1 PLP1 PLP2 PLS1 PML PMM1 PNLIPRP2 PNMT PNO1 PNPLA4 PNRC1 POFUT1 POLA2 POLB POLD1 POLG POLR2B POLR2C POLR2H POSTN POU2F2 POU4F2 PPARA PPARD PPARG PPIA PPIC PPID PPIL2 PPM1A PPM1F PPP1CB PPP1CC PPP1R11 PPP1R2 PPP1R7 PPP1R8 PPP2CA PPP2R1B PPP2R5A PPP2R5B PPP2R5C PPP2R5E PPP3CB PPP6C PRB2 PRCP PRDX1 PRDX2 PRDX3 PRDX4 PRDX6 PRG4 PRIM2 PRKAA1 PRKAB1 PRKACA PRKACB PRKACG PRKAR1A PRKAR2B PRKCG PRKCI PRKDC PRL PRNP PROC PRP4K PRPS2 PRR15L PSAP PSEN1 PSG1 PSG11 PSG7 PSMA1 PSMA3 PSMA5 PSMB5 PSMB6 PSMB8 PSMB9 PSMC3 PSMD12 PSMD2 PSMD5 PSMD6 PSMD7 PSMD9 PSME1 PSME3 PSMF1 PTCH1 PTCRA PTDSS1 PTEN PTGER3 PTGES3 PTGFR PTGIS PTGR1 PTHLH PTK6 PTMA PTP4A1 PTPN1 PTPN11 PTPN12 PTPN4 PTPN5 PTPN9 PTPRA PTPRF PTPRJ PTPRK PTPRM PTPRN PTPRR PTPRS PTPRU PUDP PUF60 PUM1 PURA PWP2 PXDN PXN PYCR1 PYY QDPR RAB11A RAB1A RAB21 RAB27B RAB28 RAB2A RAB31 RAB3GAP1 RAB40B RAB4A RAB5A RAB6A RAB7A RAB9A RABEP1 RABGGTA RAC2 RACK1 RAD23A RAD23B RAD51 RALB RALBP1 RANBP2 RAP1A RAPGEF3 RARA RARS1 RASA1 RB1 RB1CC1 RBBP4 RBBP7 RBL2 RBM15B RBM3 RBM34 RBM39 RBM4 RBMX RBMY1A1 RBP1 RBP3 RCN1 RCN2 RECQL REEP5 REG1B REG3A REL RELB RENBP RFC4 RGL2 RGS1 RGS2 RHOA RHOG RHOH RIDA RIT1 RLBP1 RNASE1 RNASE3 RNF103 RNF113A RNF4 RNF5 RNPEP ROM1 ROS1 RPA3 RPIA RPL10A RPL11 RPL12 RPL13 RPL13A RPL14 RPL18 RPL18A RPL19 RPL23 RPL24 RPL27 RPL27A RPL28 RPL29 RPL3 RPL31 RPL32 RPL34 RPL35 RPL35A RPL36A RPL36AL RPL37A RPL38 RPL39 RPL4 RPL41 RPL6 RPL7 RPL7A RPL8 RPL9 RPLP0 RPLP1 RPLP2 RPN1 RPP30 RPP38 RPS10 RPS11 RPS14 RPS15 RPS15A RPS16 RPS17 RPS18 RPS19 RPS2 RPS23 RPS24 RPS25 RPS26 RPS27 RPS27A RPS28 RPS29 RPS3 RPS3A RPS4Y1 RPS5 RPS6 RPS6KA1 RPS6KA3 RPS6KB1 RPS7 RPS8 RPS9 RPSA RPUSD2 RRAGA RRM1 RRS1 RSU1 RTCA RUNX1 RUNX3 RYK RYR2 S100A10 S100A11 S100A7 S100A8 S100B S100P SAA1 SAC3D1 SAFB SAP18 SAT1 SATB1 SC5D SCAF11 SCAP SCARB1 SCARB2 SCN1B SCN2A SCN7A SCNN1B SCP2 SCRIB SDC1 SDC4 SDCBP SDF2 SDHA SDHB SDS SEC23B SEC31A SEC62 SEL1L SELENOP SELENOW SEMA3B SEMA3C SEMA3F SEMG1 SERINC3 SERPINA1 SERPINA2 SERPINA3 SERPINA6 SERPINB1 SERPINC1 SERPINF1 SERPING1 SERTAD2 SET SETMAR SF3A1 SFPQ SHC3 SHROOM2 SI SIAH1 SIRPA SIRPB1 SKAP1 SKP1 SLA SLBP SLC10A2 SLC12A2 SLC14A1 SLC15A1 SLC16A1 SLC17A2 SLC18A2 SLC20A1 SLC20A2 SLC23A2 SLC25A1 SLC25A4 SLC25A46 SLC25A6 SLC26A2 SLC26A3 SLC2A3 SLC2A5 SLC30A1 SLC35A1 SLC35A2 SLC38A3 SLC39A14 SLC39A6 SLC39A7 SLC4A1 SLC5A1 SLC5A2 SLC6A6 SLC6A8 SLC75A1 SLC9A1 SLC9A6 SLCO1A2 SLK SLPI SMAD1 SMAD3 SMAD4 SMAD5 SMAD6 SMAD7 SMARCA1 SMARCA2 SMPDL3A SMR3B SNAP23 SNAPC1 SNAPC2 SNAPC3 SND1 SNRPB SNRPD1 SNRPD2 SNRPD3 SNRPE SNRPG SNW1 SNX1 SNX19 SOAT1 SOD2 SON SORD SORL1 SOX2 SOX5 SOX9 SP1 SP3 SP4 SPAG1 SPAG8 SPAM1 SPARC SPICE1 SPIDR SPINK1 SPINT2 SPP1 SPTA1 SPTAN1 SRF SRGN SRI SRP14 SRP19 SRP54 SRP9 SRPK1 SRPK2 SRRD SRSF11 SRSF2 SRSF7 SRY SS18 SSBP1 SSR1 SSTR1 SSTR3 SSTR4 ST13 ST3GAL1 ST3GAL4 STAB1 STARD3 STAT1 STK3 STRN3 STS STX16 STX1A STX4 STXBP1 STXBP2 STXBP3 SUCLG1 SULT1E1 SUMO1 SUMO2 SUSD6 SYN1 SYN2 SYPL1 TACSTD2 TAF10 TAF11 TAF12 TAF15 TAF1A TAF7 TAF9 TAGLN TAGLN2 TALDO1 TANK TAT TBCC TBP TBX2 TBXA2R TCEA1 TCEAL1 TCF12 TCF19 TCF4 TCF7L2 TCHH TCOF1 TCP1 TEAD4 TEF TERF1 TESK1 TFAM TFAP2A TFAP2C TFCP2 TGFB3 TGFBI TGFBR1 TGFBR2 TGIF1 TGM2 TGM3 THAP11 THBS1 THOP1 THRA THY1 TIA1 TIAM1 TIMP2 TIMP3 TJP1 TJP2 TK1 TKT TLE5 TLK1 TLN2 TLX1 TM9SF2 TM9SF4 TMBIM6 TMED10 TMED2 TMEFF1 TMEM131 TMEM151B TMEM41B TMEM94 TMEM97 TMF1 TMPO TMSB10 TMSB4X TNFAIP1 TNFAIP2 TNFAIP3 TNFAIP6 TNFRSF11B TNFRSF14 TNFRSF1A TNFRSF1B TNFRSF25 TNFRSF9 TNFSF10 TNFSF9 TNK2 TNNC1 TNNT2 TNR TNXB TOB1 TOMM20 TOMM34 TOP1 TOP2B TP53 TP53I11 TPBG TPM2 TPM4 TPMT TPT1 TRA2A TRA2B TRAF1 TRAF3 TRAF4 TRAF5 TRAK1 TRAM1 TRAPPC10 TRD TRDN TRHR TRIB2 TRIM14 TRIM15 TRIM23 TRIM26 TRIO TRIP11 TRIP12 TRIP4 TSC22D1 TSC22D3 TSG101 TSHB TSHR TSN TSNAX TSPAN3 TSPAN31 TSPO TST TTF1 TTLL4 TTPA TUBA1A TUBB TUBB3 TUSC3 TWF1 TXK TXNDC9 TXNIP TYRP1 UBA1 UBA52 UBB UBE2A UBE2B UBE2C UBE2D2 UBE2D3 UBE2G1 UBE2H UBE2I UBE2K UBE2L3 UBE2N UBE2S UBE2V2 UBE3A UBE3C UBE4A UBXN2B UBXN4 UCHL3 UCP3 UGCG UGT2B4 UGT2B7 UGT8 UMPS UNG UPF1 UPK1A UPK2 UPP1 UQCRB UQCRC2 UQCRFS1 UROD USF2 USP10 USP11 USP6 USP6NL USP7 USP9X VAMP3 VASP VAT1 VBP1 VCAN VCL VDAC1 VDR VEZF1 VGLL1 VGLL4 VHL VIM VPS72 WAPL WARS1 WASHC5 WASL WDR43 WEE1 WIPF2 WNT5A WTAP WWP1 XPC XPO1 XRCC5 YAP1 YBX1 YBX3 YES1 YWHAB YWHAH YWHAZ YY1 ZBTB17 ZFHX3 ZFP36 ZFP36L2 ZKSCAN1 ZMAT2 ZMYND11 ZMYND8 ZNF132 ZNF134 ZNF142 ZNF146 ZNF157 ZNF184 ZNF22 ZNF266 ZNF268 ZNF32 ZNF37A ZNF410 ZNF43 ZNF7 ZNF75D ZNF80 ZNF91 ZNHIT3 ZP2 ZYX
